Paper: PMC8639917
Source: Rummagene, which extracts columns of genes from supplementary tables. Genes are given as human symbols even where the study used another organism, and not in the table's order.

Column: 41598_2021_Article_2826.nxml--Formula
Caption: The particle sizes of CLN microsponge formulations are tabulated in Table **4**  Results of CLN-free base microsponge particle sizeC1C2C3C4C5C6
Genes (5): C4A C6 C5 C2 C3
